Gene lists read by software from the paper's tables and supplementary files (Rummagene). Names were converted to human gene symbols, whatever the organism studied; row order is not kept.

Genes (36): ABCC9, ACTC1, ACTN2, ANKRD1, BAG3, CAV3, CRYAB, CSRP3, DES, DMD, DSG2, DSP, FKTN, FXN, ILK, LAMA4, LAMP2, LDB3, LMNA, MYBPC3, MYH6, MYH7, NEXN, PDLIM3, PLN, RBM20, SCN5A, SDHA, SGCD, SYNE1, TCAP, TNNC1, TNNI3, TNNT2, TPM1, VCL
Column: Data_Sheet_1.docx-7-Table_S8_The_list_of_pathogenic_variants_in_the_other_causal_genes_of_DCM
Caption: which were of Han ethnicity. No significant population stratification effect was detected per PCA (**Supplementary Figure 1**)  Click here for additional data file

Paper: PMC8120103
